Gene lists read by software from the paper's tables and supplementary files (Rummagene). Names were converted to human gene symbols, whatever the organism studied; row order is not kept.

Genes (5): BICC1, DIP2B, NCF2, SUCNR1, TNF
Column: main.nxml-Table_3-Mapped_gene

Genes (13): BICC1, CUX2, DIP2B, ERGIC1, INPP5B, KLF5, LIMA1, MANEAL, MYH7B, NCF2, SUCNR1, TBX3, TNF
Column: mmc2.xlsx-Table_S22-Unnamed_6; mmc2.xlsx-Table_S26-Unnamed_1

Paper: PMC12634281
